Gene lists read by software from the paper's tables and supplementary files (Rummagene). Names were converted to human gene symbols, whatever the organism studied; row order is not kept.

Genes (9): AKT1 ATG12 ATG5 ATG7 GAPDH MAP1LC3B PTEN TSC1 ULK1
Column: pharmaceuticals-17-00626.nxml-Table_1-Gene

Paper: PMC11124058
